Paper: PMC8448508
Source: Rummagene, which extracts columns of genes from supplementary tables. Genes are given as human symbols even where the study used another organism, and not in the table's order.

Column: oncotarget-12-1863-s003.xlsx-SupplementaryFile2-Unnamed_1
Genes (692): AAGAB ABCB1 ABCG2 ABHD11 ABHD15 ABHD4 ACAA1 ACAA2 ACP6 ACSL5 ACSM3 ACSS1 ADAP2 ADAT1 ADCY7 ADGRA3 ADGRF1 ADGRG1 ADSS2 AEN AGO1 AGO4 AHCYL2 AK7 AKR1A1 AKR7A3 ALDH18A1 ALDH1A3 ALDH3A1 ALDH3A2 AMFR ANKFY1 ANKRD1 ANKRD24 ANKRD42 ANKRD52 ANO10 ANO9 ANP32B AP1M1 AP5B1 APCDD1 APPL2 AQP1 AQP11 AQP12A AQP12B ARF1 ARHGDIB ARHGEF2 ARHGEF37 ARL3 ASCC3 ASXL1 ATMIN ATP10B ATP2A2 ATP2B1 ATP6V0D1 ATP6V1A AXL B4GAT1 BACE1 BAMBI BAX BCKDK BLNK BLOC1S2 BORCS5 BRI3 BRPF3 BZW2 C11orf24 C15orf40 C15orf62 C3orf85 C4BPB CA12 CABLES1 CALB2 CAPN12 CASP9 CAV1 CAVIN2 CCDC198 CCDC88A CCDC92 CDC14B CDH17 CDK4 CDKN1A CEMIP2 CHD3 CHST6 CHUK CIRBP CKB CKMT1A CKMT1B CLCF1 CLIC3 CLINT1 CLIP1 CLN5 CMTM4 CNDP2 CNNM3 CNNM4 COL16A1 COL27A1 COL28A1 CORO1A COTL1 COX18 CPT2 CRABP2 CRNKL1 CROT CRTC3 CRYZ CSK CSRNP2 CTBP2 CTSL CUL7 CUTA CYB561A3 CYB5D2 CYFIP2 CYP1A1 CYP1B1 CYP3A4 CYP4F12 CYP4F2 CYP4F3 DAG1 DALRD3 DARS2 DAZAP1 DCUN1D3 DCXR DDC DEPP1 DHX32 DISP2 DLST DNAJA1 DNAJB2 DNAJC1 DNAJC16 DNAJC21 DNER DNM2 DOK7 DPP4 DRAM1 DSC3 DUSP15 DUSP16 DUSP18 DUSP4 DYNLL2 EAPP EARS2 ECI2 EDC3 EDEM1 EDEM2 EFCAB7 EFHD2 ELMO2 EMC3 EMC7 EML6 ENTPD4 EPHA10 ERLIN2 ERMARD ETFA EXOC2 EXT1 EXT2 FADS2 FAM131B FAM177B FAS FASTKD5 FBH1 FBL FBXL2 FBXO21 FBXO22 FBXW2 FCHO1 FDPS FER1L6 FFAR4 FGD2 FGGY FKBP4 FLOT1 FLRT3 FOXRED1 FRMD4B FTH1 FUBP1 FUCA1 FYCO1 FYTTD1 GABRP GADD45A GALM GALNS GALNT10 GALNT12 GALNT6 GANC GBA2 GBE1 GCC1 GCOM1 GDAP2 GDE1 GDF15 GEM GINM1 GJA3 GJB3 GLS GMEB2 GMNN GNB5 GNPTAB GNS GOLGA1 GOLM1 GOLM2 GPRC5B GRB7 GSDME GZF1 H1-0 H2AC6 H2BC4 H2BC5 H2BC6 H4C8 HACD2 HAVCR1 HCAR1 HDAC9 HDGF HEXIM1 HGD HGSNAT HMGA1 HMGCS1 HMGN4 HNRNPA1 HNRNPA2B1 HNRNPC HNRNPL HNRNPUL1 HOXB3 HS6ST1 HSBP1L1 HSD11B2 HSPA4L HTR1D HTT HYI ICMT IDE IDH2 IDUA IFT172 IFT54 IFT70A IL1R2 IL23R ILRUN INAFM2 INKA2 INSIG1 INTS8 IPO13 IRAK2 IRGQ IRS1 ISCU ITGB5 ITGB7 ITPR3 JMJD6 KALRN KCNC4 KHDRBS1 KIAA0513 KIF12 KIF22 KIF3B KLF4 KLK13 KLK6 KPNA1 KPNA6 LAMP3 LDLR LHFPL2 LIG4 LIPG LMTK2 LOXL4 LRP5 LRP6 LRPPRC LSG1 LTBP3 LUC7L LYRM1 MAN1A2 MANBA MANSC1 MAP1LC3A MAP2K4 MAP7D2 MAPK15 MAPK1IP1L MAPRE1 MAPRE3 MARCHF3 MARVELD2 MB21D2 MBD3 MCFD2 MCM7 MCU MDM2 MEF2C MESD MFHAS1 MFSD11 MIA3 MINPP1 MIPEP MMP1 MMP7 MOAP1 MOCS2 MPC1 MRPS18B MSRB2 MST1R MT-CO3 MTCL2 MTF1 MTUS1 MUC13 MUC6 MYADM MYB MYCBP2 MYEOV MYO1C MYO1D MYZAP N4BP3 NBDY NBEAL2 NBPF1 NCOA1 NDFIP1 NDRG2 NDUFAF7 NEK1 NEK3 NEK9 NEU1 NFE2L2 NID2 NIPA2 NIPSNAP1 NLGN2 NOMO2 NOTCH2 NPM3 NQO1 NRP2 NT5C2 NT5DC3 NTN4 NUDT13 NUDT16 NXF1 OAS1 OASL OAZ1 OBSL1 OCLN OGA OLFM4 OSBPL7 OTUB2 OTULINL OVOL2 PABPC4 PACSIN2 PANX1 PCCB PCDH1 PCF11 PCLO PCSK9 PCYOX1 PCYT1A PDE6D PDHA1 PDZK1IP1 PEX11A PHB2 PHKA1 PHYH PINK1 PIP4K2C PIR PLA2G2A PLA2G4F PLCD1 PLCG1 PLEK2 PLEKHA3 PLEKHG2 PLLP PLP2 PLPP1 PLRG1 PLS3 PNCK PNKD PPCS PPIC PPM1D PPP1R12B PPP1R1B PRDM4 PREPL PREX1 PRR13 PRSS22 PRSS3 PSKH1 PSMC2 PSMD1 PSMD11 PSME3IP1 PTBP1 PTCD3 PTGFRN PTMA PTPRU PYCR1 PYGL QPCT QPRT QTRT1 R3HDM2 RABIF RACK1 RALGAPA1 RANBP9 RASSF1 RBM25 RBPMS REPIN1 REV3L REXO2 RGS2 RHOU RHPN2 RIN2 RIPK1 RNF130 RNF135 RNF150 RNF25 RORC RPA3 RPL3 RPL7A RPS3 RPS6KC1 RPSA RRM2B RSPH3 RUFY1 S100A4 SAR1B SARAF SCARB2 SCCPDH SCD SCMH1 SCPEP1 SDSL SEC23B SELENON SERINC5 SERTAD4 SESN1 SESN2 SETD5 SFXN3 SGK1 SHMT2 SIRAL1 SLC16A13 SLC16A14 SLC16A5 SLC17A9 SLC22A3 SLC23A2 SLC25A12 SLC25A29 SLC25A4 SLC27A4 SLC2A4RG SLC30A4 SLC35F2 SLC38A5 SLC41A1 SLC43A1 SLC43A2 SLC44A2 SLC44A3 SLC5A1 SLC6A19 SLC6A20 SLCO2B1 SMAP2 SMARCD2 SMIM22 SMOC1 SMOC2 SMS SNORC SNRPA SNRPD1 SNRPD3 SNX19 SNX5 SOCS3 SOCS7 SORD SORL1 SORT1 SPAG16 SPATA18 SPINK4 SPON1 SPTSSB SRD5A1 SREBF1 SSH1 ST6GALNAC1 STAMBPL1 STARD13 STAT1 STAT3 STIM2 STRIP1 STS SUCLG2 SUGP2 SULF2 SUSD6 SYNGR3 SYNM TADA2B TAF9 TAGLN2 TAP1 TARS2 TBC1D5 TBC1D7 TBX3 TCERG1 TCFL5 TECPR2 TEP1 TESMIN TFF1 TGFA TGOLN2 THOC6 TINAGL1 TIPARP TM2D3 TMEM127 TMEM131 TMEM139 TMEM141 TMEM143 TMEM234 TMEM250 TMEM38B TMEM41A TMEM44 TMEM45B TMEM50A TMEM62 TMEM63A TMEM69 TMEM9B TMPRSS5 TMSB10 TMSB4X TNFRSF10C TNFRSF1B TNFSF15 TOB1 TOR1B TP53I11 TRA2A TRABD2A TRAM2 TRAP1 TRAPPC6A TRIAP1 TRIB3 TRIM41 TRIM62 TRNP1 TSC22D3 TSKU TSPAN12 TSPAN17 TTC1 TUBA1B TUBGCP4 TXNRD2 TYSND1 UBE2D4 UBE2I UBE2Q1 UBE3B UGT1A1 UGT1A10 UGT1A6 ULK2 UNC119 UNC13D UNC50 UNC5CL UXS1 VASH1 VHL VIPR1 VPS18 VPS26B VPS45 VPS8 VSIG10 VTI1B VWA2 VWA3B WBP1L WDR45B WDR7 XPC XPO6 YBX1 YIPF1 YTHDC1 YWHAE ZBTB11 ZBTB21 ZBTB42 ZFP3 ZMAT3 ZNF101 ZNF185 ZNF197 ZNF442 ZNF488 ZNF592 ZNF703 ZNF710 ZNF79 ZNF81 ZNG1B ZNG1E ZSCAN29
